Paper: PMC11804299 (part 1 of 3)
Source: Rummagene, which extracts columns of genes from supplementary tables. Genes are given as human symbols even where the study used another organism, and not in the table's order.

Column: ALL-80-570-s005.xlsx-ContrastVsAll-Unnamed_1; ALL-80-570-s005.xlsx-ContrastVsAll-Unnamed_11
Genes (153): ACAP1 ACTB ACTN1 ADAM8 ALDH3B1 ALOX5AP ANKRD36C ANP32A ANP32B ANXA1 ARHGAP30 ARHGAP9 ARHGEF6 ARPC4 ARRB2 ATP2A3 ATP5F1E ATP6V0B ATP6V0D1 B2M BTG2 CAPN15 CAT CCL4 CCL4L2 CCR3 CD24 CD52 CD74 CDC42SE1 CFL1 CKAP4 CLC CNN2 CR1 CTSZ CXCR4 CYBA CYBB CYFIP2 CYSLTR2 DDX17 DUSP1 EHD1 EIF4G2 ELOB EMP3 FCN1 FFAR2 FLNA FTH1 FTL GLIPR2 GLUL GMFG GNAS GPI GPSM3 H1-10 H3-3A HCLS1 HIF1A HLA-C HSP90AA1 ICAM3 IFIT3 ITGAM ITGB2 ITM2B JUNB LENG8 LFNG LIMD2 LPAR2 LPCAT2 LPGAT1 LSP1 LST1 LUC7L3 MPHOSPH8 MSN MX1 MXD1 MYL12A MYL6 MYO1F NBPF10 NBPF14 NCF4 OAZ1 OLIG1 ORAI2 PADI2 PARVG PFN1 PGD PGLYRP1 PIM1 PNPLA2 PNPLA6 PNRC1 PPP1R18 PRDX5 PRKCB PRSS33 PTAFR PTPN6 PYGL RAB27A RAC2 RBM25 RFLNB RPL21 RTN3 S100A11 S100A4 S100A6 S100A8 S100A9 S100P SAT1 SDCBP SELL SGK1 SIGLEC10 SIRPB1 SLC29A1 SLC2A3 SMCHD1 SMPD3 SP100 SP110 SPI1 SSH2 STXBP2 STXBP5 TALDO1 TKT TMEM154 TMSB10 TMSB4X TMT1A TPM3 TRABD TRIR TSPO TUBA1A TXNIP UBA52 VIM VSTM1 XAF1 ZFP36L2

Column: ALL-80-570-s003.xlsx-C0-gene
Genes (180): AAK1 ACAP1 ACSF2 ACTN1 ACTN4 ADGRE2 ALOX15 AP1G2 AREG ARL4C ARPC5 ATP6V0D1 BHLHE40 CACNG6 CAMK2G CAPG CAT CCDC146 CCDC170 CCDC88B CD24 CD69 CDK11B CHD1 CHD3 CKAP4 CLC CLINT1 COA8 CORO2A CTSZ CXCR4 CYP4F12 DBI DGAT2 DIAPH1 DNAJA1 DSC2 EEF1A1 EIF4B EML4 EMP3 FBXO33 FFAR2 FLNA FOSB FUS GFOD1 GLIPR2 GNAQ GNAS H1-0 H3-3A H3-3B HIF1A HLA-DRA HMGN1 HMGN2 HRH2 HYCC1 IFRD1 IL1RAP IL2RG IL5RA ILF3 ITGA4 ITGAM ITM2B ITSN1 KLF2 LAPTM5 LDHA LITAF LMO4 LPGAT1 LRRFIP1 LSP1 LST1 LTB LYN MARK3 MNDA MTPN MYL12A MYO18A MYO1G NAMPT NAP1L1 NBPF10 NBPF14 NBPF20 NCALD NCF4 NFIL3 NIBAN1 NSFL1C OAZ2 PDK4 PDZD8 PELI1 PHOSPHO1 PIH1D1 PIM1 PIM2 PLIN2 PLXNC1 PMP22 PNPLA6 PNRC1 POLR2J3 PPDPF PPP2R5A PSAP PSMB9 PTBP3 PTEN PTPN1 RAB3D RAC1 RCOR3 RGS18 RGS2 RHOQ RNF24 RPL14 RPL27A RPL31 RPL32 RPL34 RPL35A RPLP1 RPS27 RPS27A RPS28 RPS3A RPS6KA3 RXRA S100A10 S100A4 S100A6 S100A8 S100A9 S100P SAMSN1 SEMA4D SF3A3 SH3BP5 SKAP2 SLC25A37 SLC2A3 SLCO3A1 SLFN13 SMAP2 SMPD3 SSH2 STK10 STK38 TMEM273 TMSB4X TNFAIP2 TNIK TPT1 TRA2B TRABD TSC22D3 TSPO TUBGCP4 TXNIP UNC13D UPP1 VIM VSTM1 WARS1 WASF2 WSB1 XKR8 XPO6 ZBTB7A ZC3HAV1 ZFP36L2

Column: ALL-80-570-s003.xlsx-C0-ensembl_gene_id
Genes (179): AAK1 ACAP1 ACSF2 ACTN1 ACTN4 ADGRE2 ALOX15 AP1G2 AREG ARL4C ARPC5 ATP6V0D1 BHLHE40 CACNG6 CAMK2G CAPG CAT CCDC146 CCDC170 CCDC88B CD24 CD69 CDK11B CHD1 CHD3 CKAP4 CLC CLINT1 COA8 CORO2A CTSZ CXCR4 CYP4F12 DBI DGAT2 DIAPH1 DNAJA1 DSC2 EEF1A1 EIF4B EML4 EMP3 FBXO33 FFAR2 FLNA FOSB FUS GFOD1 GLIPR2 GNAQ GNAS H1-0 H3-3A H3-3B HIF1A HLA-DRA HMGN1 HMGN2 HRH2 HYCC1 IFRD1 IL1RAP IL2RG IL5RA ILF3 ITGA4 ITGAM ITM2B ITSN1 KLF2 LAPTM5 LDHA LITAF LMO4 LPGAT1 LRRFIP1 LSP1 LST1 LTB LYN MARK3 MNDA MTPN MYL12A MYO18A MYO1G NAMPT NAP1L1 NBPF10 NBPF14 NBPF20 NCALD NCF4 NFIL3 NIBAN1 NSFL1C OAZ2 PDK4 PDZD8 PELI1 PHOSPHO1 PIH1D1 PIM1 PIM2 PLIN2 PLXNC1 PMP22 PNPLA6 PNRC1 PPDPF PPP2R5A PSAP PSMB9 PTBP3 PTEN PTPN1 RAB3D RAC1 RCOR3 RGS18 RGS2 RHOQ RNF24 RPL14 RPL27A RPL31 RPL32 RPL34 RPL35A RPLP1 RPS27 RPS27A RPS28 RPS3A RPS6KA3 RXRA S100A10 S100A4 S100A6 S100A8 S100A9 S100P SAMSN1 SEMA4D SF3A3 SH3BP5 SKAP2 SLC25A37 SLC2A3 SLCO3A1 SLFN13 SMAP2 SMPD3 SSH2 STK10 STK38 TMEM273 TMSB4X TNFAIP2 TNIK TPT1 TRA2B TRABD TSC22D3 TSPO TUBGCP4 TXNIP UNC13D UPP1 VIM VSTM1 WARS1 WASF2 WSB1 XKR8 XPO6 ZBTB7A ZC3HAV1 ZFP36L2

Column: ALL-80-570-s003.xlsx-C1-gene
Genes (325): ACAP1 ACER3 ACP3 ACSF2 ACTN4 ADGRE1 ADGRE2 ADGRE5 ADGRG3 ALOX15 ANXA1 ANXA2 ANXA6 AP1G2 AP1M1 ARAP3 AREG ARF1 ARHGAP4 ARHGDIA ARHGEF40 ARL4C ARPC5 ATP2A3 ATP6V0B ATP6V1B2 AVL9 B2M BCL6 BHLHE40 BIRC3 BRI3 BSDC1 C3AR1 CACNG6 CAPG CAT CCDC170 CCDC88B CCL4L2 CCND2 CCNG2 CCR3 CD24 CD300LF CD302 CD44 CD52 CD53 CD69 CD74 CDK11B CEACAM1 CEBPD CENPC CHD1 CIITA CKAP4 CNBP CNR2 COA8 CORO2A COTL1 CSF2RB CSTB CTDSP2 CTSZ CYBA CYP4F12 CYSLTR2 DAPK2 DBI DDIT4 DDX21 DGAT2 DSC2 EEF1A1 EEF2K EFHD2 EHBP1L1 EIF3A EML4 EMP3 FAM133B FBXO33 FCGR2A FES FFAR2 FGD3 FKBP5 FLNA FOS FOSB FOXN2 GALNT6 GDI1 GFOD1 GNAS GNB1 GNG2 GPAA1 H1-0 H3-3A H3-3B HES1 HIF1A HLA-B HLA-DQB1 HLA-DRA HLA-DRB1 HLX HMGB2 HMGN1 HNRNPA1 HRH2 HSP90AA1 ID2 IFNAR2 IFRD1 IKZF1 IL13RA1 IL2RG IL5RA ILF3 INPP5A INPP5B IRF2BP2 IRS2 ITGA4 ITGAL ITGAM ITGAX ITM2B ITSN1 JAK2 JUNB KDM6B LAPTM5 LDHA LFNG LGALS12 LGALS9 LITAF LPGAT1 LPIN1 LRRFIP1 LRRK1 LST1 LTB LYN MAP3K3 MARK3 MBP MCOLN1 MEGF6 MEGF9 MIS18BP1 MPZL3 MSL1 MTFR1L MTPN MXD1 MYD88 MYO15B MYO18A NAGK NAMPT NBPF10 NBPF11 NBPF14 NBPF20 NBPF26 NBPF3 NCALD NCF1 NCF4 NCLN NFE2 NIBAN1 NKX3-1 NLRP1 NSFL1C NUCLEOLIN ODF2L ORAI1 OST4 P2RX1 P2RY10 P2RY13 PADI2 PBXIP1 PDK4 PDZD8 PELI1 PHF20L1 PHOSPHO1 PIH1D1 PIM1 PLD3 PLIN2 PMAIP1 PMP22 PNPLA6 PNRC1 POLR2J3 PPDPF PPP2R5A PPT1 PSAP PSMB9 PSTPIP1 PTBP3 PTEN RAC1 RBM25 RBM3 RBX1 RCOR3 RGS1 RGS18 RGS2 RHOQ RNASE2 RNF130 RNF149 RNF24 RNPEP RPL12 RPL26 RPL27A RPL3 RPL30 RPL31 RPL34 RPL35A RPL38 RPL8 RPS15A RPS16 RPS20 RPS25 RPS27 RPS3 RPS6KA3 RRP7A RUNX1 S100A10 S100A4 S100A6 S100A8 S100A9 S100P S1PR4 SAMD9 SAMSN1 SARAF SAT1 SCPEP1 SDCBP SEC14L1 SELL SEPTIN11 SETX SF3A3 SFPQ SH3BP5 SLA SLC20A1 SLC25A37 SLC2A3 SLC38A1 SLC40A1 SLC44A2 SLCO3A1 SLFN13 SMAP2 SMPD3 SOCS3 SP110 SPG7 SPNS3 SREK1 SRSF11 SSH2 STAT1 STK10 STK38 STMP1 STXBP2 TBC1D10C TBC1D5 TCF25 THBS1 THUMPD1 TMA7 TMBIM4 TMC8 TMEM273 TMEM50B TMSB4X TNIK TNNT1 TPP1 TPT1 TRA2B TRABD TSC22D3 TUBA1A TUBGCP4 TUG1 TXNIP TYMP UBASH3B UBE2R2 UPP1 VIM WARS1 WASF2 WSB1 XKR8 XPO6 ZFP36L2 ZFP91 ZNF431 ZYX

Column: ALL-80-570-s003.xlsx-C1-ensembl_gene_id
Genes (324): ACAP1 ACER3 ACP3 ACSF2 ACTN4 ADGRE1 ADGRE2 ADGRE5 ADGRG3 ALOX15 ANXA1 ANXA2 ANXA6 AP1G2 AP1M1 ARAP3 AREG ARF1 ARHGAP4 ARHGDIA ARHGEF40 ARL4C ARPC5 ATP2A3 ATP6V0B ATP6V1B2 AVL9 B2M BCL6 BHLHE40 BIRC3 BRI3 BSDC1 C3AR1 CACNG6 CAPG CAT CCDC170 CCDC88B CCL4L2 CCND2 CCNG2 CCR3 CD24 CD300LF CD302 CD44 CD52 CD53 CD69 CD74 CDK11B CEACAM1 CEBPD CENPC CHD1 CIITA CKAP4 CNBP CNR2 COA8 CORO2A COTL1 CSF2RB CSTB CTDSP2 CTSZ CYBA CYP4F12 CYSLTR2 DAPK2 DBI DDIT4 DDX21 DGAT2 DSC2 EEF1A1 EEF2K EFHD2 EHBP1L1 EIF3A EML4 EMP3 FAM133B FBXO33 FCGR2A FES FFAR2 FGD3 FKBP5 FLNA FOS FOSB FOXN2 GALNT6 GDI1 GFOD1 GNAS GNB1 GNG2 GPAA1 H1-0 H3-3A H3-3B HES1 HIF1A HLA-B HLA-DQB1 HLA-DRA HLA-DRB1 HLX HMGB2 HMGN1 HNRNPA1 HRH2 HSP90AA1 ID2 IFNAR2 IFRD1 IKZF1 IL13RA1 IL2RG IL5RA ILF3 INPP5A INPP5B IRF2BP2 IRS2 ITGA4 ITGAL ITGAM ITGAX ITM2B ITSN1 JAK2 JUNB KDM6B LAPTM5 LDHA LFNG LGALS12 LGALS9 LITAF LPGAT1 LPIN1 LRRFIP1 LRRK1 LST1 LTB LYN MAP3K3 MARK3 MBP MCOLN1 MEGF6 MEGF9 MIS18BP1 MPZL3 MSL1 MTFR1L MTPN MXD1 MYD88 MYO15B MYO18A NAGK NAMPT NBPF10 NBPF11 NBPF14 NBPF20 NBPF26 NBPF3 NCALD NCF1 NCF4 NCLN NFE2 NIBAN1 NKX3-1 NLRP1 NSFL1C NUCLEOLIN ODF2L ORAI1 OST4 P2RX1 P2RY10 P2RY13 PADI2 PBXIP1 PDK4 PDZD8 PELI1 PHF20L1 PHOSPHO1 PIH1D1 PIM1 PLD3 PLIN2 PMAIP1 PMP22 PNPLA6 PNRC1 PPDPF PPP2R5A PPT1 PSAP PSMB9 PSTPIP1 PTBP3 PTEN RAC1 RBM25 RBM3 RBX1 RCOR3 RGS1 RGS18 RGS2 RHOQ RNASE2 RNF130 RNF149 RNF24 RNPEP RPL12 RPL26 RPL27A RPL3 RPL30 RPL31 RPL34 RPL35A RPL38 RPL8 RPS15A RPS16 RPS20 RPS25 RPS27 RPS3 RPS6KA3 RRP7A RUNX1 S100A10 S100A4 S100A6 S100A8 S100A9 S100P S1PR4 SAMD9 SAMSN1 SARAF SAT1 SCPEP1 SDCBP SEC14L1 SELL SEPTIN11 SETX SF3A3 SFPQ SH3BP5 SLA SLC20A1 SLC25A37 SLC2A3 SLC38A1 SLC40A1 SLC44A2 SLCO3A1 SLFN13 SMAP2 SMPD3 SOCS3 SP110 SPG7 SPNS3 SREK1 SRSF11 SSH2 STAT1 STK10 STK38 STMP1 STXBP2 TBC1D10C TBC1D5 TCF25 THBS1 THUMPD1 TMA7 TMBIM4 TMC8 TMEM273 TMEM50B TMSB4X TNIK TNNT1 TPP1 TPT1 TRA2B TRABD TSC22D3 TUBA1A TUBGCP4 TUG1 TXNIP TYMP UBASH3B UBE2R2 UPP1 VIM WARS1 WASF2 WSB1 XKR8 XPO6 ZFP36L2 ZFP91 ZNF431 ZYX

Column: ALL-80-570-s003.xlsx-C2-gene
Genes (319): AAK1 ABHD2 ACAP1 ACER3 ACIN1 ACSF2 ACSM3 ACTG1 ACTN1 ACTN4 ADGRE2 AGER AGO3 ALOX15 ALOX5AP ANKRD36C ANP32E ANXA1 ANXA6 AP1G2 APOBEC3C AREG ARHGAP26 ARHGDIB ARHGEF40 ARL4C ARPC5 ASAP1 ATG4B ATP2A3 ATP5MF ATP6V0B ATP6V0D1 ATXN7 BICD2 BRD3 BTG1 CABIN1 CACNA1A CACNG6 CAMK2G CAPN15 CAPNS1 CAST CAT CCDC170 CCL4L2 CCNI CD24 CD300LF CD302 CD55 CD69 CD84 CDC42 CDK11B CDV3 CEACAM1 CHD9 CHPT1 CIB1 CKAP4 CKB COA8 CORO2A CPNE1 CSTB CTDSP2 CXCR4 CYBA CYLD CYP4F12 DAPK2 DBI DDX21 DIP2A DNAJA1 DOK3 DYNLL1 EEF1A1 EFCAB14 EFHD2 EIF3A EIF3K EIF4A1 EIF4B EML4 EMP3 ETS1 FAM133B FFAR2 FKBP1A FLNA FLVCR1 FOS FOSB GALNT6 GBF1 GFOD1 GIGYF2 GIT2 GNAQ GNAS GNB1 GNG2 H1-0 H1-2 H2AZ2 H3-3A H3-3B HIF1A HLA-B HLA-DRA HMGN1 HMGN2 HNRNPA1 HRH2 HSH2D HSP90AA1 HSP90B1 HVCN1 HYCC1 IFITM2 IFRD1 IL1RAP IL2RG IL5RA ILF3 IQGAP1 ITGA4 ITGA6 ITGAL ITGAM ITGAX ITM2B ITSN1 JUNB KDM6B KHDRBS1 KLF2 KSR1 LCP1 LCP2 LITAF LMOD3 LPGAT1 LRRFIP1 LRRK1 LSP1 LTB LYN M6PR MACF1 MARF1 MARK3 MBD6 MCPH1 MNDA MPZL3 MSL3 MTPN MYL12A MYO18A MYO1G NAMPT NAP1L1 NBPF10 NBPF14 NBPF20 NBPF26 NCALD NCF1 NCF4 NPEPPS NRDC NSFL1C NUFIP2 OAZ1 OAZ2 ODF2L OLIG1 P2RY13 PADI2 PAPSS1 PBXIP1 PCBP2 PDK4 PDZD8 PELI1 PGD PHF21A PHIP PHOSPHO1 PIK3CG PIM1 PIM2 PLD3 PLIN2 PMP22 PNPLA6 PNRC1 POLR2J3 PPDPF PPHLN1 PPP1CA PPP1R18 PRDM2 PRDX5 PRKCB PRR14L PSAP PSMA4 PSMB9 PSTPIP1 PTEN PTMS PTPRE RAB7A RAC1 RAC2 RALB RBM25 RGS2 RHOB RIOK3 RNASE2 RNF130 RNF149 RNF213 RNF24 RPL12 RPL19 RPL23A RPL27A RPL34 RPL35A RPL37A RPL41 RPL7 RPL9 RPS13 RPS20 RPS25 RPS27 RRP7A RSRC2 S100A10 S100A4 S100A6 S100A9 S100P SAMSN1 SARAF SCPEP1 SDCBP SEC14L1 SELL SEPTIN11 SEPTIN9 SETX SF3A3 SFPQ SH3BP5 SLC2A3 SLC38A1 SLFN13 SMAP2 SMC3 SORL1 SP110 SRSF11 SSH2 STAT6 STK10 STK17A STXBP2 SWAP70 SYAP1 TGOLN2 TMA7 TMBIM4 TMCC3 TMED8 TMEM154 TMEM219 TMEM259 TMEM273 TMEM50B TMSB4X TMUB2 TOMM7 TPT1 TRA2B TSC22D3 TTC17 TUBA1A TUBGCP4 TUT4 TXNIP UBE2B UCP2 UPF3B UPP1 VAMP2 VIM WARS1 WAS WBP2 XKR8 XPO6 YPEL3 ZBTB20 ZBTB7A ZDHHC18 ZEB2 ZFP36L2 ZMYND11 ZNF326 ZNF394

Column: ALL-80-570-s003.xlsx-C2-ensembl_gene_id
Genes (318): AAK1 ABHD2 ACAP1 ACER3 ACIN1 ACSF2 ACSM3 ACTG1 ACTN1 ACTN4 ADGRE2 AGER AGO3 ALOX15 ALOX5AP ANKRD36C ANP32E ANXA1 ANXA6 AP1G2 APOBEC3C AREG ARHGAP26 ARHGDIB ARHGEF40 ARL4C ARPC5 ASAP1 ATG4B ATP2A3 ATP5MF ATP6V0B ATP6V0D1 ATXN7 BICD2 BRD3 BTG1 CABIN1 CACNA1A CACNG6 CAMK2G CAPN15 CAPNS1 CAST CAT CCDC170 CCL4L2 CCNI CD24 CD300LF CD302 CD55 CD69 CD84 CDC42 CDK11B CDV3 CEACAM1 CHD9 CHPT1 CIB1 CKAP4 CKB COA8 CORO2A CPNE1 CSTB CTDSP2 CXCR4 CYBA CYLD CYP4F12 DAPK2 DBI DDX21 DIP2A DNAJA1 DOK3 DYNLL1 EEF1A1 EFCAB14 EFHD2 EIF3A EIF3K EIF4A1 EIF4B EML4 EMP3 ETS1 FAM133B FFAR2 FKBP1A FLNA FLVCR1 FOS FOSB GALNT6 GBF1 GFOD1 GIGYF2 GIT2 GNAQ GNAS GNB1 GNG2 H1-0 H1-2 H2AZ2 H3-3A H3-3B HIF1A HLA-B HLA-DRA HMGN1 HMGN2 HNRNPA1 HRH2 HSH2D HSP90AA1 HSP90B1 HVCN1 HYCC1 IFITM2 IFRD1 IL1RAP IL2RG IL5RA ILF3 IQGAP1 ITGA4 ITGA6 ITGAL ITGAM ITGAX ITM2B ITSN1 JUNB KDM6B KHDRBS1 KLF2 KSR1 LCP1 LCP2 LITAF LMOD3 LPGAT1 LRRFIP1 LRRK1 LSP1 LTB LYN M6PR MACF1 MARF1 MARK3 MBD6 MCPH1 MNDA MPZL3 MSL3 MTPN MYL12A MYO18A MYO1G NAMPT NAP1L1 NBPF10 NBPF14 NBPF20 NBPF26 NCALD NCF1 NCF4 NPEPPS NRDC NSFL1C NUFIP2 OAZ1 OAZ2 ODF2L OLIG1 P2RY13 PADI2 PAPSS1 PBXIP1 PCBP2 PDK4 PDZD8 PELI1 PGD PHF21A PHIP PHOSPHO1 PIK3CG PIM1 PIM2 PLD3 PLIN2 PMP22 PNPLA6 PNRC1 PPDPF PPHLN1 PPP1CA PPP1R18 PRDM2 PRDX5 PRKCB PRR14L PSAP PSMA4 PSMB9 PSTPIP1 PTEN PTMS PTPRE RAB7A RAC1 RAC2 RALB RBM25 RGS2 RHOB RIOK3 RNASE2 RNF130 RNF149 RNF213 RNF24 RPL12 RPL19 RPL23A RPL27A RPL34 RPL35A RPL37A RPL41 RPL7 RPL9 RPS13 RPS20 RPS25 RPS27 RRP7A RSRC2 S100A10 S100A4 S100A6 S100A9 S100P SAMSN1 SARAF SCPEP1 SDCBP SEC14L1 SELL SEPTIN11 SEPTIN9 SETX SF3A3 SFPQ SH3BP5 SLC2A3 SLC38A1 SLFN13 SMAP2 SMC3 SORL1 SP110 SRSF11 SSH2 STAT6 STK10 STK17A STXBP2 SWAP70 SYAP1 TGOLN2 TMA7 TMBIM4 TMCC3 TMED8 TMEM154 TMEM219 TMEM259 TMEM273 TMEM50B TMSB4X TMUB2 TOMM7 TPT1 TRA2B TSC22D3 TTC17 TUBA1A TUBGCP4 TUT4 TXNIP UBE2B UCP2 UPF3B UPP1 VAMP2 VIM WARS1 WAS WBP2 XKR8 XPO6 YPEL3 ZBTB20 ZBTB7A ZDHHC18 ZEB2 ZFP36L2 ZMYND11 ZNF326 ZNF394

Column: ALL-80-570-s003.xlsx-C3-gene
Genes (367): ACAP1 ACP3 ACSF2 ACTG1 ACTN1 ACTN4 ADGRE2 ADI1 ADORA3 AGO4 AK2 ALOX15 ANXA6 AP1G2 AP1M1 AREG ARF1 ARHGDIB ARL4C ARL8A ARPC1B ARPC4 ARPC5 ATP2A3 ATP6V1B2 ATXN7 AVL9 BCL6 BHLHE40 BICD2 BPTF BSDC1 BSG BST2 BTG1 C3AR1 CABIN1 CACNA1D CACNG6 CAPN15 CAT CCDC146 CCDC170 CCL4L2 CCNI CD24 CD302 CD52 CD69 CDK11B CDK2AP2 CEACAM1 CEBPB CELF1 CFLAR CIB1 CIITA CIRSR CKAP4 CKLF CLC CNBP COA8 CORO2A CSF2RA CSF2RB CSNK1G2 CTDSP2 CTSZ CYBA CYP4F12 CYSLTR2 DBI DDX27 DDX5 DENND3 DGAT2 DGCR2 DNAJA1 DPEP2 DSC2 EEF1A1 EHBP1L1 EIF2AK2 EIF2S2 EIF3I EIF4EBP2 EML4 EMP3 EPSTI1 ERP29 ETS1 EVI2B EVL FAM133B FFAR2 FGD4 FLNA FLVCR1 FOS FOSB FOXN3 FRG1 G6PD GALNT6 GFOD1 GLIPR2 GNAS GPSM3 GSE1 H1-0 H1-2 H3-3A HCK HELZ2 HIF1A HLA-B HLA-DRA HLX HM13 HMGN1 HMGN2 HNRNPA0 HNRNPC HNRNPH3 HNRNPUL2 HRH2 HSD17B11 HSP90AA1 HYCC1 ID2 IFRD1 IKZF1 IL16 IL2RG IL4R IL5RA ILF3 IQGAP1 IQSEC1 IRF7 IRF9 IRS2 ISG15 ISG20L2 ITGA4 ITGAM ITGB7 ITM2B ITSN1 JADE1 KARS1 KDM2A KDM5B KHDRBS1 KIAA0586 KIF1B KIF21B LAMTOR4 LAPTM5 LDHA LFNG LGALS9 LITAF LMBR1L LMO4 LPAR2 LPGAT1 LRRFIP1 LSP1 LST1 LTB LYN MAP3K5 MARK3 MNDA MPHOSPH8 MPZL3 MTCH1 MTPN MX1 MX2 MXD1 MYD88 MYO18A NAGK NAMPT NAP1L1 NBPF10 NBPF14 NBPF20 NBPF3 NCALD NCF4 NCOA4 NFIL3 NIPBL NSFL1C OAZ1 OAZ2 ODF2L ORAI1 OST4 P2RY13 PADI4 PAIP2 PAK1 PARP10 PBXIP1 PCBP2 PDK4 PELI1 PGP PHOSPHO1 PIAS1 PIK3R1 PIM1 PIP4K2A PLCG2 PLIN2 PLXNC1 PMP22 PNN PNPLA6 PNRC1 POLR2J3 PPDPF PPP1CA PRPF38A PRPF8 PRSS33 PSAP PSMA7 PSMB9 PSTPIP1 PTEN PTPN1 PYGL RAB5B RAC1 RANBP2 RBM6 RCOR3 RESF1 REST RGS1 RGS18 RGS19 RHOQ RNF213 RNPC3 RPL11 RPL12 RPL23A RPL27A RPL3 RPL34 RPL35A RPL38 RPLP1 RPS13 RPS15A RPS25 RPS27 RPS27A RPS28 RPS3 RPS3A RPS4X RPS6 RPS6KA3 RRP7A RSAD2 RSBN1 RUNX1 RXRA S100A10 S100A4 S100A6 S100A8 S100A9 S100P S1PR4 SAMSN1 SARAF SAT1 SCO2 SCPEP1 SDCBP SEC14L1 SELPLG SEMA4D SEPTIN7 SF3A3 SH3KBP1 SLC25A37 SLC2A3 SLC38A1 SLCO3A1 SLU7 SMAP2 SMPD3 SMS SORL1 SP100 SP110 SP140 SPG7 SRSF3 SSH2 SSR1 ST13 STXBP2 SUN2 SYAP1 SYTL1 TAF15 TAF1D TANGO2 THUMPD1 TLE5 TMA7 TMEM123 TMEM131 TMEM259 TMEM273 TMEM50B TMSB4X TNFAIP2 TNFAIP8 TPT1 TRA2B TRABD TRIM22 TSC22D3 TTC17 TUBA1A TUBGCP4 TUG1 TXNIP TYMP UBE2B UBE2H UBE2I UBE2R2 UBL5 UBXN7 UNC13D UPP1 VIM VSTM1 WARS1 WASF2 WNK1 WSB1 XAF1 XKR8 XPO6 YPEL5 ZBTB20 ZBTB7A ZC3HAV1 ZFP36L2 ZNF394 ZNF431 ZNF445 ZNF652

Column: ALL-80-570-s003.xlsx-C3-ensembl_gene_id
Genes (366): ACAP1 ACP3 ACSF2 ACTG1 ACTN1 ACTN4 ADGRE2 ADI1 ADORA3 AGO4 AK2 ALOX15 ANXA6 AP1G2 AP1M1 AREG ARF1 ARHGDIB ARL4C ARL8A ARPC1B ARPC4 ARPC5 ATP2A3 ATP6V1B2 ATXN7 AVL9 BCL6 BHLHE40 BICD2 BPTF BSDC1 BSG BST2 BTG1 C3AR1 CABIN1 CACNA1D CACNG6 CAPN15 CAT CCDC146 CCDC170 CCL4L2 CCNI CD24 CD302 CD52 CD69 CDK11B CDK2AP2 CEACAM1 CEBPB CELF1 CFLAR CIB1 CIITA CIRSR CKAP4 CKLF CLC CNBP COA8 CORO2A CSF2RA CSF2RB CSNK1G2 CTDSP2 CTSZ CYBA CYP4F12 CYSLTR2 DBI DDX27 DDX5 DENND3 DGAT2 DGCR2 DNAJA1 DPEP2 DSC2 EEF1A1 EHBP1L1 EIF2AK2 EIF2S2 EIF3I EIF4EBP2 EML4 EMP3 EPSTI1 ERP29 ETS1 EVI2B EVL FAM133B FFAR2 FGD4 FLNA FLVCR1 FOS FOSB FOXN3 FRG1 G6PD GALNT6 GFOD1 GLIPR2 GNAS GPSM3 GSE1 H1-0 H1-2 H3-3A HCK HELZ2 HIF1A HLA-B HLA-DRA HLX HM13 HMGN1 HMGN2 HNRNPA0 HNRNPC HNRNPH3 HNRNPUL2 HRH2 HSD17B11 HSP90AA1 HYCC1 ID2 IFRD1 IKZF1 IL16 IL2RG IL4R IL5RA ILF3 IQGAP1 IQSEC1 IRF7 IRF9 IRS2 ISG15 ISG20L2 ITGA4 ITGAM ITGB7 ITM2B ITSN1 JADE1 KARS1 KDM2A KDM5B KHDRBS1 KIAA0586 KIF1B KIF21B LAMTOR4 LAPTM5 LDHA LFNG LGALS9 LITAF LMBR1L LMO4 LPAR2 LPGAT1 LRRFIP1 LSP1 LST1 LTB LYN MAP3K5 MARK3 MNDA MPHOSPH8 MPZL3 MTCH1 MTPN MX1 MX2 MXD1 MYD88 MYO18A NAGK NAMPT NAP1L1 NBPF10 NBPF14 NBPF20 NBPF3 NCALD NCF4 NCOA4 NFIL3 NIPBL NSFL1C OAZ1 OAZ2 ODF2L ORAI1 OST4 P2RY13 PADI4 PAIP2 PAK1 PARP10 PBXIP1 PCBP2 PDK4 PELI1 PGP PHOSPHO1 PIAS1 PIK3R1 PIM1 PIP4K2A PLCG2 PLIN2 PLXNC1 PMP22 PNN PNPLA6 PNRC1 PPDPF PPP1CA PRPF38A PRPF8 PRSS33 PSAP PSMA7 PSMB9 PSTPIP1 PTEN PTPN1 PYGL RAB5B RAC1 RANBP2 RBM6 RCOR3 RESF1 REST RGS1 RGS18 RGS19 RHOQ RNF213 RNPC3 RPL11 RPL12 RPL23A RPL27A RPL3 RPL34 RPL35A RPL38 RPLP1 RPS13 RPS15A RPS25 RPS27 RPS27A RPS28 RPS3 RPS3A RPS4X RPS6 RPS6KA3 RRP7A RSAD2 RSBN1 RUNX1 RXRA S100A10 S100A4 S100A6 S100A8 S100A9 S100P S1PR4 SAMSN1 SARAF SAT1 SCO2 SCPEP1 SDCBP SEC14L1 SELPLG SEMA4D SEPTIN7 SF3A3 SH3KBP1 SLC25A37 SLC2A3 SLC38A1 SLCO3A1 SLU7 SMAP2 SMPD3 SMS SORL1 SP100 SP110 SP140 SPG7 SRSF3 SSH2 SSR1 ST13 STXBP2 SUN2 SYAP1 SYTL1 TAF15 TAF1D TANGO2 THUMPD1 TLE5 TMA7 TMEM123 TMEM131 TMEM259 TMEM273 TMEM50B TMSB4X TNFAIP2 TNFAIP8 TPT1 TRA2B TRABD TRIM22 TSC22D3 TTC17 TUBA1A TUBGCP4 TUG1 TXNIP TYMP UBE2B UBE2H UBE2I UBE2R2 UBL5 UBXN7 UNC13D UPP1 VIM VSTM1 WARS1 WASF2 WNK1 WSB1 XAF1 XKR8 XPO6 YPEL5 ZBTB20 ZBTB7A ZC3HAV1 ZFP36L2 ZNF394 ZNF431 ZNF445 ZNF652
